Paper: PMC7192450
Source: Rummagene, which extracts columns of genes from supplementary tables. Genes are given as human symbols even where the study used another organism, and not in the table's order.

Column: pone.0232321.s003.xlsx-Sheet1-id
Caption: total of 1780 genes were differentially expressed in decorin-knockdown group compared with shRNA-NC group (**S1 Table**)  Differentially expressed genes in C28/I2 chondrocytes following decorin knockdown.(XLSX)  Click here for additional data file
Genes (1551): ZNF134 CLMN ZNF429 PANX2 TIMM8B DUSP8 B3GNT8 HECTD2 TNN FOXI3 NAT9 STON1 PPP1R18 IL7 MUC7 GUCY1A2 RGS14 TXNL4A LHX6 ATAD3B ZNF329 IL6 TLR3 ZNF716 RAB3A SMIM3 AKR1C2 LONRF3 CD74 ELAPOR1 ASB16 LYPD6B LRRC26 HEG1 LGR5 TOP3A NXPH2 LHX1 GREB1L DSC1 ZIK1 NTF3 PHLDA2 CTSD GPC5 VSNL1 IL10RA LRP1B ROM1 YARS2 ZDHHC11 ESRP1 FOXA2 THBS1 CDS1 EMP3 PRSS56 NIT2 GALNT3 SIVA1 COXFA4 KRTAP5-2 TET2 SOWAHB CLDN1 RECQL GNG13 CST1 TMPRSS15 TPRG1 S100A10 MYRF RPS14 H4C15 SCUBE2 FBLN2 FCHO1 ODAPH CEMP1 DRC1 TSPOAP1 RYR3 PCDHA11 CREBL2 RAB39B COL8A1 NDUFV2 STON2 ITPR1 VCAN PTCHD1 TMEM238 EPHA5 TNFRSF9 TNS2 PPP1R3F RPL31 SLC4A4 PYY NPTXR NTM GSTCD USP5 PRSS23 SPSB2 ZNF256 HOXD4 PAPSS2 COX6B1 COL12A1 PTPRQ TLR4 MECOM XYLT1 LRRC4B NKX6-1 CC2D2B MGLL CCDC181 SALL4 SIPA1L3 CXCL1 RRAD CD70 SLC1A6 IFNAR2-IL10RB MCC SAA2 TMEM192 MEIOC NOL4L OVOL2 CRIP1 PLSCR4 INPP5D CENPV ALPP TMEFF2 SLITRK4 ZNF362 MYOM1 DNASE1L2 PDGFD SLITRK2 BRICD5 CRHR1 DHRS3 MYL5 CD200 RPUSD4 STXBP5L HCN1 ZDHHC23 PCNX2 SRPX2 HSPA4L GPRASP2 DNAH2 RMND5B MRFAP1L2 MCAM MYOCD ZNF75A PHB2 MCTP2 DKKL1 FABP5 M6PR MCRIP1 LAMC1 SLC38A3 LRP8 CSF1 TCF24 CLTRN ZNF521 ANKRD29 CACNA2D1 ACTG2 NCKAP5 RFESD ZFHX4 SOX18 YBX3 DAAM1 SLC26A1 MAP3K5 PRKG2 CDH15 ZNF582 NPIPA2 CABYR NIPSNAP3B ESPNL COL5A2 MT1X SLIT2 FGFR2 GCOM1 PCBP3 SNAP25 SEPTIN9 WDR77 NCALD ADIPOR2 EGR2 SIAH3 KYNU ZNF286A PNPLA2 FAIM2 AR ZNF467 VEGFC SMAD3 CHST1 GRIP2 AP3B2 CREB5 ST3GAL1 ANOS1 C12orf60 RASGRF1 DRD4 KRTAP5-1 GPR4 RIMBP3C MSMO1 GRIN2A NPL GNPDA1 FAT4 SYNJ2BP-COX16 LAMC2 PCDHB9 TMEM144 LANCL2 VSIR KCNK3 PSTPIP2 BACH2 RASD2 PCDH7 SEMA3G ZNF804A ZNF737 GABRG3 HMGA1 ISM1 PLAC9 ZNF559-ZNF177 ZNF268 NES NUP50 TMEM14B MALRD1 PDE1C GDF6 TNFRSF19 RPS21 PLPPR2 FBLN1 GAPDH ZNF418 IL15RA STOML2 CES4A TRAPPC4 BMP2 ISOC1 RNF43 SOX7 NHP2 PCDHA3 SCG2 USP25 DAAM2 MSTO1 PRR5L ALOX5AP OPRD1 TSPAN18 ST3GAL5 CACNA1I BEST1 ANO7 DMTN A4GALT ST8SIA2 PCDHGB3 ZNF888 PDLIM5 SLX1A TOGARAM2 GRB14 LCP1 KCNAB2 PKIA ARMCX4 RPS23 PVR ITGA4 ZNF385B ERFL ZNF860 ZNF713 IL20RA SELENOM NUDT2 SEMA4B ADAMTS7 PTHLH ADARB2 ZC3HAV1L PTGES PGGT1B BRWD3 SH3RF3 FDCSP MAFA ETV5 LOC102724560 VCP GTPBP6 MILR1 UST TINAGL1 AMT DPCD HMCN1 SCN2A COPS9 RYR2 ANO4 ZNF793 PBX1 LRRC46 CA5B FAM13B CAMK4 FAHD1 MFAP3 POLR2F COBLL1 FSTL4 FERRY3 NAV2 SEMA7A NT5M CDH10 PTGS2 RPS25 NDUFA1 ERRFI1 ADSS2 ASTN1 SHANK2 RFPL4A FOXG1 ADORA2B ITM2A CD68 SARDH PITPNM1 IFI27L2 TMT1B ATXN1 SELL MED21 ECI1 ZNF439 GDF9 OLIG2 OSR1 CGN CYP2D6 HS6ST3 NRP2 FLCN OVCH2 PIAS2 TOMM5 HSPA9 ODAD2 SLC2A3 NDUFA9 ARK2N IKZF2 KLF12 FCHSD2 MATK BAG1 CROT PCDHAC1 LMO7 PDK4 OSBP2 EPG5 LOC730098 ARL14EPL PPP1R9A ENY2 PHETA2 HID1 PSMD4 PROM1 MAGEB3 PATL2 CADM2 ACSL5 TMEM215 GTF2H2 HHIP SULF1 LRRC2 SH2D3A CADM3 CLIP3 UBALD2 ZNF600 SULF2 ZNF816 MBNL3 SH2D3C KLHL30 ANAPC4 GABRA3 CTH SLPI PDZRN3 EML1 EFCAB5 FILIP1L FAM13A FILIP1 ADD2 TMEM156 JDP2 CDH12 RBM11 MPZ NAT16 PIK3R3 MAML3 SUN2 SCHIP1 COX7B TNFAIP3 HBA2 RIPK4 PSMA7 C1S ADGRL3 GPR19 MYLK3 LYPD1 PMP22 COMMD3-BMI1 ITPA FRMD4B ZFP3 ADAMTS1 NRXN2 RPLP1 EFNA5 OXGR1 VWDE PPP4R1 APCDD1L ISM2 RIMBP3B SHANK1 SLC27A5 SEMA3A DIO3 INKA2 IFFO1 ANKHD1-EIF4EBP3 ENO2 TRPA1 PLGRKT ARSJ CCDC78 NECTIN4 ZNF559 HSPG2 MRAP2 UBTD1 ZNF551 DACT3 ITGAX PLD5 MSI2 MRPL51 HARS2 GDF15 IL4I1 PTGFR AMPH ADAMTS3 PLAG1 CALML6 FLRT2 RIMKLB ZNF442 GIMAP2 ATPAF2 SLC25A13 ADAMTS12 SH3RF2 HECA SNRPE TNFRSF21 IFITM2 MAPRE2 CARD9 FBXO32 RPS19 FPGT POU3F3 SRSF8 APH1B IRAK2 CHRNB2 SMIM43 ZNF492 PACSIN1 PLTP LPAR1 LAYN TAPBPL ANKFN1 RPL41 LTF GPC2 ZSWIM7 ZNG1F STARD4 TAL1 GPM6A CMBL XDH FAM167A GRHPR ANTXR2 CACNG6 DTWD2 IFITM1 GJA3 MAP7 RIPOR3 FAABTP SYP IL33R EHF LMCD1 MAPK8IP2 ATPSCKMT CGREF1 SMARCA1 IL11RA LSAMP GPRC5B TVP23B ERC1 PEMT RPL39 ATXN2 CHAC1 APBB3 C5AR2 PCDHB11 UBE2D2 FAT3 TMPRSS3 SERPINI1 SLC35E3 CCDC169-SOHLH2 SYT12 IRX4 FBXL7 MFSD2A PRR5-ARHGAP8 RAET1G COPS7A F2RL1 SERINC2 SLC12A2 PCED1B KRT8 ZNF878 TBC1D26 COL15A1 NLGN1 CDA PCDHA5 ESR2 PIK3CG CCDC71L ALDH3A2 TLE4 SHISA3 NAPRT CATSPERE TOMM7 RIDA CELSR1 SLFN5 LAMA4 ITGB3 SHISA6 MYEOV CYRIA FOXS1 QTRT1 ZNF547 NR3C2 LRATD1 ZNF606 SYN3 SQOR C1orf53 ACOT1 SUN3 EFCAB8 OGDHL RNF222 IQGAP2 SLCO2A1 SPINK2 HNF4G ZNF850 BPIFB1 NDUFB2 C2CD5 MT2A CC2D2A ZNF667 MED9 RBFA UBE2QL1 HARS1 SERTM1 AKAP10 ZNF701 PPA2 RNF170 SOX30 LOC102723451 CNN1 SIRPB1 NIPAL1 RCN3 CYB5R3 ATP5ME DES PTGER2 FAM43A TPI1 NEXMIF FBXL14 ACSS3 RAD50 LYPD6 C3orf80 CREB3L3 KDR SNRNP25 ELOVL7 DOK6 CES3 GABBR2 HAPLN4 RPS16 PNPLA4 SVIP ZNF300 PRKG1 COLEC12 RPS27 LIN7A ZNF608 HACD4 JAKMIP2 PPP1R13L ZFPM2 EPPIN NGFR ZNF626 PLA2G4A TM6SF2 USP43 ITIH4 LIPE COMMD4 QRICH2 PARP8 CLEC2D GPR85 SIPA1L1 ULBP2 ALG10 PSMG2 NHLRC1 MIEF2 ZNF544 ORMDL2 FSIP2 MELTF NUP62CL FGF12 TVP23C-CDRT4 ABI3BP ASTN2 GRIK3 IMMP1L LRG1 RACK1 PIGT ZNF578 PLXDC2 SHROOM2 DMRTA2 SMPD1 LRRC23 GATM PCLO ANKRD46 JAM2 LRTM2 CHURC1-FNTB MAMLD1 BDKRB2 MMP7 SLC16A7 KCNN3 ETNK1 LRRC75A ZC3H6 LRIG1 BMAL2 SERPINF1 TBC1D3D RPS27A SERPINB2 PCDHA6 TEAD3 TWF1 ZFP2 HHIPL1 MAFB PCBD2 GLDC HS3ST3B1 ZNF506 NEXN PCDHA10 CAMK2N2 FN1 SLC6A15 RETREG1 CHST9 LGI4 CD55 CDH4 ZNF563 POU6F1 EMSY NAIP LHPP HINT1 CFB HCN4 SERPINA1 APOC1 ZHX2 TSPAN9 KIAA0513 HAS2 GPM6B CORO7-PAM16 TGM1 KCNH2 TGFBR3 SAXO4 CXCL8 CCDC180 LMTK3 SHMT1 BLNK PPP1R3C POLD3 DOCK2 CBLN1 EXPH5 CCDC68 GSN RPS29 TICAM1 SLC6A11 KCNT2 RBM3 IGFBP7 LGI3 DHRS7B PAAF1 APLN TVP23C ETV1 TMTC2 RBMS2 GRAMD1B NR2E3 VAV1 ZNF347 GPR83 COL4A3 ITGA10 FGF13 P4HB EPCAM PPARD C3 RAI2 PABPC4L TP53I11 CYP1A1 TNIK RELB PCDH1 MRPS35 KIAA0825 WIPF1 OAS1 NCAN FAM133A TLL1 LINGO1 KIF21B DOK3 NDUFS4 C5orf46 PTPRR RPS6KA6 E2F5 AARD IPO4 TRAF6 SCAMP5 DIRAS3 AK6 ZNF404 CELSR3 NDUFS3 PHC1 TDRP EGLN3 TP53I3 LRRC17 INHBB TAL2 NEFM ETFBKMT ARL4C RAB7B ARFGAP3 THSD4 TM7SF3 ADAMTS5 NCS1 ROPN1L IARS2 POLR2G PLK2 PDCD1LG2 GDPD5 TRPV2 TEAD4 MUC4 RAB31 ZNF583 CERK MRFAP1 CDK5R2 KCNN1 NEDD4L BGN ACADL TXNDC17 PSMB6 CFAP68 C1QTNF2 SLITRK5 SCN9A PEG3 PCDHB15 GLTPD2 NTNG2 CDH13 COL20A1 ALDH3A1 TNXB BIVM-ERCC5 SOBP PRR22 ARHGAP24 IRF7 PODNL1 CGB7 DSE PRDX1 CPLX2 NPAS2 AKR1C3 DLX3 LAMA3 ITGB2 RTN4RL2 CREB3L2 ZC4H2 ZNF470 LRRC73 RADX ERBB4 CCL26 C3AR1 ZNF215 PCDHGB5 CSRNP3 TLL2 BORCS5 ECM1 PRKN TSPAN11 MICOS13 SLC1A3 THRB CCBE1 AFG3L2 PCDHB5 PGAP3 ANO1 SPRN ZIM2 TMEM126A GPC6 OLFML1 PARM1 LKAAEAR1 TMEM171 GOLGA6C KRCC1 JUP EYA1 PTPRT SH3RF1 CDH3 RP1L1 ZNF471 MME CPS1 CDK3 ZNF776 HMSD COX16 LRRCC1 TUBB4A SGCZ SPRED3 SCML1 HTR1F SERPINH1 HENMT1 TUBA4A ADRA1D TFEB PRKCB CCDC171 B3GALT2 FXYD4 CDC42EP1 LAMA2 ADGRF4 DCHS2 PLCB1 CEMIP ZNF385A LOC102723996 CDH8 ACADSB NUDT13 YPEL1 AMTN GRPR GBP4 DRC3 NDST1 COX7C PROZ NKAIN4 HIGD2A TRIM16 NOVA2 PIWIL2 DCPS DUSP23 DUSP6 CRACR2A HINT2 BTNL9 ZNF761 GASK1A CCDC89 IL1B RAB20 GALNT8 CHGB GAL3ST4 UPRT SMARCA4 ITIH5 PAK3 DLK1 CPNE7 COL3A1 SLC12A8 NPY1R SLC7A8 ARL15 FAM162A ARHGAP25 ARHGAP20 MFAP2 HBA1 C20orf203 INHBE NID2 CEMIP2 IL1A CETN3 PTPRN PRDM1 TNFAIP8 CCND2 SEMA3E SORCS2 AVIL LTBP1 CCM2L IGF2 CTNND2 CHST4 DGLUCY NPC1 CCRL2 FBN2 HDHD2 MYO1E ZNF765 PHPT1 PAPPA2 EGR1 ZNF772 ABCG1 GRAP2 PDGFB ARMH4 FOS KANSL1L NAPEPLD ANGPT4 ABCB1 ZNF843 AKAP6 MYH3 PPP1R3G STYK1 GCA TRIML2 RHBDL1 NR3C1 FAM163B ZGRF1 RPL17-C18orf32 LOC102724594 CPAMD8 MSC NIPAL4 MUC12 CALHM2 PTPN13 GIPC3 PLAUR UGT8 CEP15 KRAS BMF LSM7 CFAP44 CEACAM21 HNRNPA0 UBL5 PCSK9 EREG TAB2 ABCB10 RGS2 NEURL1 EMP1 C4B PCDH9 DCLK2 GRIN3B OSBP VASN FST KLHL42 IL7R PODXL HGFAC ZNF287 UBE2E2 TMEM59L IAH1 CACNG7 DOCK8 OAF WNT10B FREM2 RCL1 PCP4 RCOR2 UBE2Q1 VSTM5 NOG CIMAP3 LAMA1 KCNN4 CD177 LAG3 RDH10 CEP126 FOLR1 ZNF229 LRIG3 FTCDNL1 CCDC80 COL13A1 ARL6 MMP15 MFAP5 RENBP DRG2 SAMD4A EFCAB11 MUSK GJB3 ALG1 GGT5 VAV3 GFRA1 CACNA1E HHEX PLBD1 FBXW10B CERT1 TMEM132B WNT7B CLIC5 PREX2 DNLZ NXT2 TMEM258 COG4 TERT FAM194C EYA4 PLP1 SYNDIG1 P2RY1 AKR1C1 ACOT2 SRSF12 DNAJC18 GPC3 MAGED1 MYH2 FBXO10 NOP2 IPO8 GNPAT ALCAM BDKRB1 C5AR1 PAPPA GABRB3 CNKSR2 TLCD4-RWDD3 L1CAM PCDHB14 AQP4 ALX3 SNAPC1 GRIK4 CFAP90 FGF5 HS6ST2 SOHLH2 PAM CFH IL18R1 SOX6 COPS3 ME3 ZNF454 SDR16C5 IGSF9 PXDN C2CD2L ZNF671 SPATC1L HSD17B6 EMB NICOL1 RNF128 ACVR2A DMBT1 NUCB2 CEACAM19 FAM107B TRMT1 CSGALNACT1 COX10 RPS5 CCDC146 SFTPA2 PPARA SMIM10L1 KCNMA1 DOCK4 CASP10 CTSO AREG CREB3L1 PDE7B SLC8A1 NRGN KCND3 TTC39C PPIL6 NKX2-1 ICAM3 ARHGAP28 SDC2 COMMD8 DGKE SLC43A1 DTNA C7orf57 KLRG2 MTG1 KLHDC8A PRSS12 LIPC SYT15B NRIP2 CDH6 FARS2 LDHB ICOSLG KCNQ5 FXYD3 AFF2 FBXW10 ZNF528 TFPI ZNF814 CFAP58 RGS9 CLCN7 SCO2 CDC42SE2 SETD9 ARL10 LMTK1 CAMK2N1 RPS12 SLIT3 DENND2C NFAM1 POFUT2 SAMD5 IGFBP5 GALNT17 LAMTOR5 CDH23 MOV10L1 LMF1 SGPP2 MAGOHB CSF2 NR4A1 PHF21B ATP1B2 TMEM151A TSKU PIGL LMOD1 KRT18 FGFBP1 STK32A ZNF749 PCDHB8 CHD9NB PTAFR DRP2 PDE11A SHLD3 TRIM45 LTB MEOX1 SBSPON CCDC167 SOWAHA ZEB2 LRRC3 NR0B1 KLF5 NTN3 DPP4 AGTR1 SNRPB BMP5 NRIP1 SVEP1 ARID5B PLPPR4 INSYN2B OR52N1 RUNDC3B ZSCAN18 LDLRAD4 IFI44 MSANTD1 C2orf78 DLGAP4 KGD4 COL22A1 ZBTB20 CHRNA10 ARK2C EVA1A SEMA3F TMEM47 RPL34 GPRASP1 RIMBP3 RND1 TGIF2-RAB5IF PUDP LMAN1 KLHL3 PROS1 ZNF319 PHLDB2 NCAM2 NRCAM CDH11 SPOCK3 ZIC1 IL32 RFTN1 ACVR1C NCF2 TNFSF4 P2RY6 GBX1 PRDX3 TPST2 SHISA8 ZNF585B EMG1 ANXA2R ZNF85 LNP1 SMOC1 ACSL6 MMP16 OCLN SRD5A3 ARLN SEMA3B PRSS8 CEP76 TJP3 PDE9A HIVEP2 NPR3 SLC5A4 GRIN3A KLK6 EOMES ABCC4 RIMKLA EPHA6 RFNG SPATA24 RBM45 TENT5B LIF PROSER2 PARP11 BTC PELI3 ARHGAP42 ERMARD EME2 ETV4 CA13 ZNF493 CDKN1C TM2D1 INHBA GJA1 KIF1A TGFA SLC26A2 TTC19 IL11 DCAF8L1 GRAMD2B AP1M2 TRPC4 DDN PHOSPHO1 HRH2 SLITRK6 RARRES1 ADGRG1 OSBPL10 B9D1 GTSE1 ACTBL2 WT1 OLAH NPIPA3 PRDM8 PRPSAP2 NDUFA2 LIMCH1 CCDC120 MAT2B SIGLEC1 ATP5PB ELF3 ADGRD1 NME1 NCOR1 ROR1 NREP KLF6 BMP6 FRMD3 PSMA2 NLRP11 EDIL3 CCDC92 SLC25A3 ANGPT1 EFNB3 ONECUT2 PTPRG DNM1L FAM43B ZNF98 TMEM255A DERA ADARB1 GAS1 SEC24D NDUFB6 TRIM9 PPFIBP1 PCDH10 ACRBP PORCN VGLL2 SLCO5A1 MLC1 ZNF808 PPFIA2 MGP SHC3 VDR HYOU1 H4C14 SERPINA10 UQCRQ CFAP45 BCHE P2RX7 NAALADL2 RGPD6 TMPRSS9 CD72 ERVMER34-1 ATP5MC3 SLC18A3 ZNF214 HYDIN RPA3 KANK4 RPS18 NEBL AFF1 IPO11 ESM1 ZNF18 CALB2 LIPH CPM DCAF8L2 C11orf24 MAP3K9 HSPE1-MOB4 NLRP1 SEL1L3 DUSP4 FLRT1 GRM5 TRO KRT80 COX6B2 CYB5R2 ROBO1 POMP DIPK2A KCNJ8 CRELD1 MFAP4 ZNF624 CHRM4 TPTEP2-CSNK1E GABRA2 PEX5 RBPMS PLCL2 MAST4 GRK3 TTC9 SDHD

Column: pone.0232321.s003.xlsx-Sheet1-Symbol
Genes (1568): RFESD WDR70 ESRP1 GIMAP2 IARS2 PLBD1 CCDC167 ENY2 NAV2 TSPAN9 BDKRB1 FAM194C ZNF439 TLR4 C5orf46 TNN HAS2 MAST4 CPS1 GPR19 TRMT1 PPP1R3C THSD4 C2CD5 IGFBP5 RAB20 PTHLH NUP62CL HMSD NGFR CD72 PPFIA2 ZNF559-ZNF177 AK6 CCND2 ARL14EPL RPS5 PCBD2 MILR1 YPEL1 PNPLA2 TTC9 TNFRSF9 CDH6 C7orf57 MYEOV SEMA4B GRIK3 SH3RF1 FBLN1 C1QTNF2 GPRASP1 KRAS PPP1R18 PLP1 LRTM2 ESM1 BAG1 TM6SF2 DCHS2 PCDHA10 LRIG1 FST ZNF585B TMEM132B ZHX2 TRIM45 COX10 FBXO10 FAIM2 SUN3 MYH3 ZNF134 MMP15 PLPPR2 CDS1 CD55 RPUSD4 SHANK2 GLDC KLF12 DRG2 POMP ACADL PCLO CALML6 AMTN DDX11 KIAA0513 TINAGL1 IL7R SGCZ CC2D2A FAM167A CFAP44 DCLK2 PREX2 COL3A1 MRPS35 ITGAX RIMKLB TAPBPL RNF170 NOVA2 EME2 ZC3HAV1L FERRY3 ARSJ H4C14 SOWAHA CEACAM21 ZNF85 TAB2 PTPRG FXYD3 ICOSLG RIDA CD200 EGLN3 LHX6 EPPIN DIO3 IGSF9 ISM1 CFB COG4 NPY1R ZNF470 SRSF12 RFTN1 ZNF528 APLN ZNF860 NANOGNB CAMK4 TET2 SEMA3B ATP1B2 SHC3 CGN AGTR1 TPRG1 ERVMER34-1 GDF6 C16orf89 FOXI3 LDLRAD4 TMEM231 C5AR1 SIAH3 PTCHD1 PROSER2 DRP2 COL20A1 LYPD1 PPP1R3G OR52N1 PPA2 PRDX3 EGR1 NDUFB6 COL8A1 NAT9 TNFSF4 GTSE1 TTC19 BACH2 FAM13A DUSP4 SCHIP1 NCALD C12orf60 COBLL1 RAET1G COMMD8 ARK2C RGS14 CIMAP3 ADIPOR2 GRIP2 RPL7A CDKN1C FARS2 JUP LMO7 HBA2 C1S CLDN1 FSTL4 HCN1 CCRL2 FTCDNL1 POLR2G COL5A2 LHX1 L1CAM NHP2 P2RX7 LIMCH1 PDK4 LAYN SLITRK5 ADRA1D S100A10 DMTN RCOR2 MFSD2A ZNF816 ARMH4 PSMD4 TVP23C-CDRT4 KLRG2 ZSWIM7 CSGALNACT1 IFITM2 EMP3 IL1A OPRD1 SLITRK2 PLK2 JAKMIP2 ITIH5 TOMM7 EVA1A UBE2QL1 CDH4 SMARCA1 IQGAP2 PSMA7 PYY NCOR1 SEMA7A MMP16 ICAM3 KRT80 KRCC1 SCN9A LGI4 IRAK2 GPR83 HENMT1 MYOM1 PCBP3 TOP3A NES VCAN ZNF229 AFF2 LAMA2 ONECUT2 SYNDIG1 ZNF814 SAA2 CREB5 FAM43B CPNE7 ZNF362 LIPC MEIOC ZDHHC11 UPRT ANO4 CHRM4 DLK1 NIPAL1 EDIL3 KCNAB2 ZFHX4 PTPN13 SOX18 SPATC1L TGFBR3 SLFN5 ZNF268 SVIP CADM3 SCML1 ZNF492 PPIL6 GRB14 TPST2 ROR1 ZNF804A CHRNA10 NIT2 NFAM1 SULF2 SLC35E3 CALHM2 RAI2 COX7B STOML2 PROS1 GAPDH IL11 H4C15 TBC1D26 ALX3 MAT2B PTPRN NCS1 EP400 ALG1 ITGB2 VSIR ZNF418 UST FAT4 IL7 INHBE UTY NDUFS4 GPC5 GCA MSANTD3-TMEFF1 ERMARD COPS7A KIAA0825 TMT1B PPARA DHRS3 SUN2 SLC16A7 BORCS5 GLTPD2 ECI1 PIAS2 NKX2-1 NDUFA2 TRAF6 PSTPIP2 XDH RIMKLA ABCB1 MICOS13 LMAN1 RNF43 SEC24D ITPR1 B3GALT2 LRIG3 B3GNT8 NRCAM BEST1 CTH ZFP2 PDE9A UQCRQ ZNF776 MUC4 SDHD ANOS1 HACD4 PLA2G4A LMF1 CREB3L1 RAB3A NTNG2 SERINC2 IPO11 NPL LSAMP CALB2 MATK DAAM1 SPINK2 NEURL1 SLCO5A1 FOXS1 KCND3 DERA ADAMTS12 CPLX2 VSNL1 MED21 PCDH7 MYO1E GCOM1 TENT5B MED9 UBL5 CAMK2N1 PAPPA AR SNRNP25 DPP4 GPRASP2 ADAMTS5 DMRTA2 ULBP1 PHF21B ATP5PB CENPV MECOM SIPA1L1 ECM1 CC2D2B RBPMS SERPINA10 KCNH2 ZIM2 SYN3 TRIM9 LYPD6B PRPSAP2 COPS3 EPG5 NMRAL1 ETNK1 GPC2 EYA1 SALL4 ZNF716 IGF2 CYRIA RPS12 ZNF583 FBXL14 TLR3 APCDD1L PEX5 ZNF749 JDP2 CRHR1 MUC7 DCAF8L2 TLL1 PSMB6 PROZ C20orf203 ARL15 ZNF624 PGGT1B PTPRR TRIML2 SIGLEC1 ABCC4 SPRN NIPAL4 TRIM16 MT1X SARDH MLC1 CHAC1 EREG CDH8 ROPN1L CCDC80 PPARD ITGA10 MAMLD1 DAAM2 PRR5L SLC27A5 ACSS3 PKIA MCAM CHST1 MAFB ZNF98 RASGRF1 MBNL3 TCF24 CEP15 EMSY NIPSNAP3B PDLIM5 NID2 HARS1 MAPK8IP2 CELSR1 FDCSP THRB ZNF563 RAB7B SYT12 PLD5 ZBTB20 TNFAIP3 CCM2L QRICH2 TTC39C CD74 MAGEB3 NPR3 SDR16C5 PDCD1LG2 CA5B PPP1R3F RNF128 TVP23C FAM43A ARID5B SOX7 CTNND2 DOCK8 PITPNM1 ERBB4 EPCAM GPR4 RPS21 TJP3 FLRT1 PRKG2 RETREG1 ZNF765 RCL1 ZNF578 MYL5 TMPRSS9 ACVR2A RENBP RPS27A ZNF626 PTPRQ SLC7A8 CNKSR2 AFF1 COLEC12 PTPRT PLAG1 ZDHHC23 PDE1C PHPT1 PPP4R1 TSPAN18 PDCD2 C9orf85 ELOVL7 NHLRC1 EMG1 TNFRSF19 PHB2 NECTIN4 APBB3 CREBL2 ACOT1 RYR2 TFPI ACTG2 PAPPA2 CASP10 SETD9 ANKFN1 SLC4A4 IL4I1 NCF2 MRPL45 ATAD3B LRRC73 OSBP2 ARK2N BMAL2 GATM OLIG2 QTRT1 KLHL42 DOCK4 ADAMTS3 ALDH3A1 SH2D3A CLMN PRDM8 KRTAP5-1 ANGPT4 JAM2 LMOD1 PTGER2 RAD50 GNPDA1 CROT PCDHAC1 TEAD3 DNLZ GABRG3 THBS1 PCDHA11 IPO8 PRSS12 BMF PAK3 PAM HSD17B7 CREB3L2 CORO7-PAM16 ZNF582 SELL PATL2 IL20RA GDF15 PRDX1 GTF2H2 ROBO1 GIPC3 CCDC181 ZNF286A PMP22 RP1L1 LIN7A HS3ST3B1 TNFRSF21 LNP1 ANO7 GAL3ST4 TWF1 ARHGAP24 VAV3 KCNN1 NOL4L SFTPA2 ERRFI1 GRHPR SNRPE COL22A1 ZNF471 ZIC1 LTF GDPD5 POLR2F INPP5D NEBL PCDHB11 ZNF772 HHEX GPC3 SIRPB1 KIF21B SERPINA1 STON2 RNF222 TBC1D3D WT1 ITM2A IL6 LMTK1 SMIM10L1 MYOCD FN1 CCDC171 NPAS2 HHIP SHISA3 PROM1 CMBL RARRES1 LAMC2 PDGFD AREG NXT2 LRRCC1 SNAPC1 RDH10 ETV1 SRSF8 SPSB2 ST3GAL5 LAMA1 USP5 ESPNL RHBDL1 ALOX5AP OSBP FBN2 ZC3H6 LPAR1 DOK3 MME SHROOM2 GRAP2 NKX6-1 ARMCX4 CACNA1E FCHSD2 RIMBP3 GRIK4 TAL2 HEG1 CD68 CPAMD8 EYA4 LTB RFNG LAMA3 PNPLA4 RND1 PARP8 HSPG2 NOG RYR3 EPHA5 SOX6 NDUFS3 COL4A3 FILIP1 STXBP5L FPGT NICOL1 CNN1 FLRT2 RPLP1 COPS9 ZNF701 SIPA1L3 GALNT8 C2orf78 MAPRE2 NRGN TOMM5 RBM11 SLIT2 NR0B1 ERC1 ZNF793 AARD DRC1 ZNF18 MCC DGKE PLCL2 ACRBP ZIK1 SLIT3 AKR1C2 NXPH2 NLRP11 RACK1 C3 ASTN2 SHISA8 TPI1 NPIPA3 PPFIBP1 RASD2 KANK3 NPIPA2 SHANK1 DUSP23 NCAN ARHGAP25 CBLN1 EOMES EHF CDH11 ATP5ME ZNF442 M6PR PSMG2 GRAMD2B SCN2A C11orf24 RPL31 RRAD ALPP SLCO2A1 VEGFC TMEM47 LCP1 GPRC5B SLC6A15 CLIP3 COXFA4 GABRA2 PARM1 ISOC1 SERPINF1 CYP1A1 HS6ST3 KRT18 RBM3 MAGED1 C3orf80 IFI27L2 GSN TMEM215 KLK6 SOX30 RGS2 ZGRF1 TOGARAM2 TGM1 RPA3 IRF7 TUBA4A NRIP2 GNG13 CYP4F3 HIGD2A BIVM-ERCC5 KANK4 CFH MSMO1 SCG2 IL11RA ARHGAP20 LMTK3 ZNF608 NPTXR IKZF2 TEAD4 DOCK2 PPP1R13L VGLL2 GGT5 MAP3K9 TIGD1 SLC12A8 CLEC2D STK32A ELF3 LYPD6 SELENOM SCO2 ZNF737 PANX2 CDC42SE2 PBX1 ZNF878 PRSS8 IAH1 KCNN3 MRFAP1 KCNT2 RPS14 NAT16 FAM107B NREP NRIP1 HECA DNM1L CSRNP3 ELAPOR1 STON1 ZNF808 PRKCB DNAJC18 PDE11A GBX1 LIPH FRMD3 SHISA6 NUDT2 CCDC146 FAHD1 APH1B ZNF547 PCDHB14 SERPINI1 SHMT1 ASB16 HCN4 ACSL6 ZNF347 CCL26 ADGRG1 LAMA4 PUDP SRD5A3 PHETA2 HS6ST2 DGLUCY ZNF521 CRELD1 TUBB4A RTN4RL2 IL1B RPS27 CDH13 OLFML1 MOV10L1 BGN NT5M KRTAP5-2 RPS6KA6 NAIP CDH23 BPIFB1 ANKRD29 CEMIP2 NPC1 SLC38A3 COMMD4 P2RY1 CHST4 SQOR UGT8 SMOC1 USP25 NEFM RPS25 CDH10 FILIP1L ZFP3 VAV1 MGP EFCAB11 ACSL5 SULF1 SMAD3 TMEM59L TERT RIPK4 PHLDA2 ADGRD1 CCDC78 ITGA4 CEMP1 TSKU RPS16 COL12A1 PRR22 PRSS56 SERTM1 LONRF3 ARL4C PCDH10 ZFPM2 KCNK3 RPL34 GRIN3A CNTNAP3B TMEM238 P2RY6 ARHGAP28 KCNJ8 UBE2E2 ANTXR2 ZNF551 ODAPH CCDC169-SOHLH2 NUP50 DMBT1 INHBB C3AR1 FLCN RMND5B CYB5R3 ESR2 ACVR1C SEMA3A FBXW10 TP53I11 KYNU DCAF8L1 PLGRKT ZNF493 FAT3 POU3F3 SH2D3C LRRC17 IPO4 UBALD2 CDA KLHL30 FBXW10B PIWIL2 CCDC71L MFAP3 TGFA HSPA4L UBTD1 PCDH9 IFFO1 NAPEPLD IGFBP7 HHIPL1 IFI44 LRP8 RUNDC3B COX16 GRM5 CCDC120 ALG10 RPS23 FREM2 MSTO1 TMEM255A NTF3 COX6B1 FGFR2 PLAC9 GASK1A TRO C5AR2 CREB3L3 ZNF75A E2F5 SMIM3 ABI3BP ZNF888 EPHA6 NAALADL2 HGFAC GABRA3 APOC1 TMEM126A CELSR3 PCDHA6 RIMBP3C NRP2 NUDT13 NEXN SEMA3E PCDHB5 NLRP1 GALNT3 CATSPERE FOXA2 RPS18 MFAP2 ACOT2 SLC43A1 MELTF ALCAM FBLN2 OSR1 MT2A ZNF329 MSANTD1 INKA2 LRRC46 SPATA24 DDN CACNG6 PIGL PCED1B LGI3 BMP6 SEMA3F UBE2Q1 ADGRL3 NUCB2 ANXA2R SLC1A6 SOBP PTGS2 SLC25A3 MT-ND4 GBP4 NOX5 CAMK2N2 ANAPC4 ZNF606 TIMM8B HMCN1 PCDHB8 ULBP2 CA13 OVOL2 ZNF214 TNS2 IRX4 PGAP3 NME1 ETFBKMT PXDN ZSCAN18 SYP ADARB1 NDST1 GPM6B ZNF215 SMPD1 ENO2 CDK5R2 AKAP10 LKAAEAR1 ALDH3A2 PLSCR4 PRR5-ARHGAP8 LAMC1 PHC1 CGREF1 COX7C GPC6 CDH12 SLC5A4 ADARB2 TM2D1 SLC18A3 KLHL3 PHOSPHO1 SGPP2 GRK3 PCDHGB5 ZEB2 ITPA ZNF287 MFAP5 HBA1 PCDHA3 MSI2 PPP1R9A OGDHL DSC1 DES SNAP25 MYH2 CACNG7 MAML3 ZNF300 HSPE1-MOB4 SEMA3G PLAUR ZNG1F NTN3 A4GALT EFCAB8 TMEM14B CST1 OVCH2 PCP4 HSD17B6 LOC102724594 TMEFF2 NR3C2 F2RL1 ZNF559 SCUBE2 SLITRK6 FGFBP1 NCAM2 GUCY1A2 SOWAHB BLNK LAG3 PELI3 TMEM144 FAM133A EGR2 VASN HRH2 KCNN4 TMEM192 PEG3 CCDC92 LIF ZNF713 PDZRN3 HMGA1 STARD4 FBXO32 ZNF671 OAS1 ZC4H2 RELB SH3RF3 BDKRB2 FOLR1 TRPC4 HIVEP2 ADORA2B SERPINB2 LRRC23 IL33R SORCS2 PCDHB9 PEMT MFAP4 PCDH1 SLC16A6 WNT10B NOP2 ATPAF2 CLIC5 RADX PCNX2 NDUFA1 SLC6A11 AMPH FABP5 ISM2 TXNDC17 FBXL7 CSF2 TMEM171 BRICD5 MAP7 LSM7 TSPYL1 TXNL4A AKR1C3 PCDHGB3 ATXN1 GREB1L PABPC4L LMCD1 RGS9 FOS INHBA KLF6 PLPPR4 ATP5MC3 CLTRN RPS29 POU6F1 MIPEP FCHO1 KIF1A MSC PARP11 AVIL CTSO ARFGAP3 PCDHB15 CACNA1I PLTP ABCB10 PLCB1 CDH3 CSF1 USP43 PRKG1 FXYD4 RBMS2 HID1 LIPE MTG1 HDHD2 SEL1L3 MCRIP1 NEDD4L ANO1 HECTD2 SLC12A2 LRRC26 CFAP90 ME3 SIVA1 RPS19 GPM6A MAGOHB CABYR COX6B2 CERK PIGT DKKL1 GJA1 ZNF385B TNFAIP8 TNIK CADM2 CHST9 AKR1C1 MCTP2 IFITM1 HINT1 AFG3L2 RGPD6 ZNF506 ATXN2 AP1M2 ZNF454 LRATD1 PAPSS2 DIPK2A CTSD TSPAN11 CES4A OLAH DNAH2 ETV4 ZNF385A DIRAS3 CEP126 OAF SLC8A1 IMMP1L NDUFB2 UBE2D2 DSE SYNJ2BP-COX16 MIEF2 POLD3 CXCL8 FAABTP TP53I3 NR4A1 NCKAP5 DLX3 RAB39B LTBP1 PDE7B RPL41 MEOX1 IL15RA SCAMP5 B9D1 RPL39 GRIN3B ANGPT1 CXCL1 CETN3 NKAIN4 SAXO4 SPRED3 PCDHA5 AMT CHURC1-FNTB TMPRSS3 DNASE1L2 DRC3 CRIP1 LINGO1 TMEM151A IL18R1 SMARCA4 AP3B2 NR3C1 TICAM1 PORCN VCP SLITRK4 MUC12 SLX1A OXGR1 INSYN2B BRWD3 PHLDB2 PIK3R3 ADAMTS1 NEXMIF GALNT17 LRRC75A TNXB DCPS HTR1F BCHE RECQL ATPSCKMT ZNF256 GSTCD KLF5 ADD2 BTNL9 LAMTOR5 RPLP0 ANKRD46 CD177 GABBR2 RFPL4A SERPINH1 PODNL1 CCBE1 EML1 TRAPPC4 MGLL CCDC68 CLCN7 BTC ORMDL2 TDRP MRAP2 CARD9 CEMIP TGIF2-RAB5IF STYK1 TMPRSS15 AQP4 KDR KANSL1L WIPF1 DTWD2 SLC2A3 YARS2 LRG1 CDC42EP1 SMG1 CES3 OSBPL10 GOLGA6C EFNB3 PDGFB CPM ROM1 CHGB GABRB3 EFCAB5 LRRC2 HNRNPA0 SLPI ARL6 VDR NDUFA9 RBFA MRPL35 TLL2 HYDIN FGF12 ETV5 WNT7B PTGFR SDC2 P4HB ZNF544 PODXL ZNF850 SLC26A1 SAMD5 CD70 VSTM5 ZNF319 CHRNB2 NAPRT TMEM156 GTPBP6 CDK3 VWDE GRIN2A DTNA PRDM1 PTAFR KCNQ5 HAPLN4 ZNF600 LRP1B LGR5 NDUFV2 ZNF404 CCDC180 WDR77 GFRA1 ABCG1 PSMA2 ACADSB LANCL2 DHRS7B DENND2C EXPH5 LHPP ITGB3 NLGN1 OCLN SMIM43 HNF4G MYRF ZNF667 ACTBL2 MYLK3 KCNMA1 PIK3CG ARL10 HOXD4 POFUT2 DOK6 RBM45 CEP76 SBSPON TRPA1 CYB5R2 GRPR KGD4 DACT3 ASTN1 C4B SVEP1 ADGRF4 PVR EMB SLC26A2 BMP2 HSPA9 RPL17-C18orf32 ARHGAP42 CCDC89 TMTC2 CERT1 IL10RA DRD4 C1orf53 IL32 ZNF429 ZNF467 MPZ XYLT1 SNRPB FAM162A ADSS2 MALRD1 MAFA FAM163B KLHDC8A DLGAP4 ANKHD1-EIF4EBP3 TSPOAP1 SOHLH2 NRXN2 ODAD2 GPR85 MUSK NR2E3 CEACAM19 SH3RF2 NTM YBX3 GDF9 TAL1 CFAP68 GNPAT RCN3 SPOCK3 SRP68 TLCD4-RWDD3 CACNA2D1 ST8SIA2 TRPV2 SRPX2 ARLN PDE4DIP PAAF1 PRSS23 ST3GAL1 CGB7 TM7SF3 HARS2 BMP5 RIMBP3B SAMD4A RAB31 GJA3 ADAMTS7 PTGES DPCD FSIP2 SLC25A13 CRACR2A CYP2D6 FGF13 PCSK9 ZNF843 EMP1 COL15A1 C2CD2L COMMD3-BMI1 COL13A1 ITIH4 KRT8 ZNF761 PRKN SLC1A3 AKAP6 EFNA5 CFAP58 HINT2 TVP23B PACSIN1 GJB3 MAP3K5 GAS1 MMP7 DUSP8 TMEM258 TLE4 HYOU1 FGF5 FAM13B PLXDC2 TFEB MRPL51 GRAMD1B RIPOR3 LRRC3 FRMD4B FOXG1 LRRC4B CFAP45 CDH15 LDHB DUSP6
